Paper: PMC2778546
Gene lists read by software from the paper's tables and supplementary files (Rummagene). Names were converted to human gene symbols, whatever the organism studied; row order is not kept.

Column: 6605368a.nxml--Unnamed_0
Caption: site after the false discovery rate controlling procedure was used to exclude spurious results (**Table 2**)  Statistical significance of associations between molecular and categorical clinical variablesHIF-1αHIF-2αCA9VEGFDll4 Endo.PHD1PHD2PHD3
Genes (6): CA9 EGLN1 EGLN2 EGLN3 SETD2 VEGFA
